Gene lists read by software from the paper's tables and supplementary files (Rummagene). Names were converted to human gene symbols, whatever the organism studied; row order is not kept.

Genes (9): C1orf116, CD74, CEBPA, CTSH, ERAP1, FOSB, JUN, PTGDS, SFTPC
Column: v1.xml-Table_1-Symbol

Paper: PMC3376444
